Gene lists read by software from the paper's tables and supplementary files (Rummagene). Names were converted to human gene symbols, whatever the organism studied; row order is not kept.

Genes (6): ELOVL6, ELOVL7, ELOVL5, ASCL5, ELOVL4, ELOVL1
Column: 41467_2024_52538_MOESM1_ESM.pdf-30-ASCL4

Genes (88): PDLIM2, KLK6, LZTFL1, SSR1, G6PD, RPN1, GOSR2, CISD2, SAMD1, MCFD2, BBOF1, VIM, MPC1, SERP1, NANS, THY1, KRT81, UGGT1, CRELD2, MTFR1, ST6GALNAC4, UBA5, LMAN1, ANG, CCPG1, TMEM39A, SEL1L, PLPP5, TULP3, TMED2, COL6A1, PREB, MAGT1, PGM3, PRSS16, MGAT4B, TMED7-TICAM2, UFM1, GMPPA, TUBA3C, MTDH, PCLAF, SELENOS, NUCB2, ADAM17, HSPA13, SLC35B1, DNAL1, LTBP2, PPIB, GOLPH3L, PDIA3, SEC24D, SEC11C, YIF1B, WIPI1, NPC2, CYB561, SLC50A1, CDK2AP2, GMPPB, GOLT1B, BET1, TUBB, LPCAT4, TXNRD2, PDIA4, ARMCX3, SEC63, ALG5, FKBP14, PLPP2, SMIM14, MCEE, AP3D1, BCAM, USO1, SEC61A1, PROCR, COL4A1, MYDGF, CANX, AGRN, KDELR3, ANXA6, FBXO16, ZNF841, TAGLN2
Column: 41467_2024_52538_MOESM4_ESM.xlsx-Significant_genes_Dim_vs_Tg-gene_name

Genes (1502): UQCRFS1, CCDC93, WDR90, MINK1, SAMTOR, BYSL, PARP16, MRPL41, PYCR3, XPC, PLAA, SLC25A19, CNOT11, DNAJC7, WRAP73, MTMR12, COL4A1, DNAJA4, MBTPS1, CHEK1, TMEM254, BRCA1, RFPL4AL1, FAM111A, MMP14, TMEM201, DDIAS, MTERF3, PNPT1, SNRNP35, MESD, PRRC2B, CAD, PNN, MPHOSPH9, MYLK, MRM2, HPS4, GBA1, NUP37, KIF2A, LZTS2, FKTN, COQ10B, DDX31, NFKB2, CCDC9B, PTGR3, MDFI, CKAP4, CCNJL, ZC3H3, TMEM138, ARGLU1, CCDC137, CACYBP, FHIP2B, WFS1, PAQR6, HMGB2, RRS1, ZNF267, KBTBD8, TRIM41, HEY1, TSPYL2, TRIM56, GTF3C2, TMEM168, NES, EID2, ARMC1, IL13RA1, CLIC2, MCM3AP, ZFP62, CLU, DYRK4, CDCA3, RUNX1, UQCC1, SHOC1, IVD, CHRNA7, B4GALNT3, DENND4B, GCN1, CDK1, HBA2, B4GALT4, FRMD1, DLD, MYH14, TOE1, UBQLN2, PLEKHG3, PPM1F, TRAM2, MIEF1, P3H1, YJEFN3, PMS2, DEPDC1B, KIF23, SAV1, MEN1, UBTF, MSH5, UIMC1, AHSA1, FBXO21, MUTYH, FAM171A1, PRKCE, SLC25A28, MED1, HOXC6, CCPG1, YWHAG, MAPK6, DHX33, EIF2AK1, TCEAL9, PTPRU, FAM156A, HMCES, RANBP3, RNF166, KLHL17, WDR6, RBM17, PARP3, STRIP1, ATP5F1A, CCDC71, GSDME, ZBTB40, GNB4, CDK12, NEDD4L, SUN1, CYB561, ABR, USP19, BEX1, MYL9, MTERF4, OXSR1, MAPK12, CRTC2, RPAP2, SPEN, RPL22L1, CNTNAP1, PCMTD2, CLEC2B, RENBP, PHKG2, PTPRA, URB2, SQLE, PRIM1, NNT, ATP2B1, DDX50, ZDHHC8, LLGL1, CHSY1, BCL2L2, C1RL, TOP3B, DNAJC9, RFC4, DCAF4, INTS1, TSFM, NAP1L2, WDR27, CTPS1, SLC11A2, ZBTB20, RNF4, PCNX4, APEX1, PDCD7, PGRMC2, GMCL1, LAMTOR3, PRMT7, IFT38, CCNB1, SDHA, TRIM27, DDX54, TBC1D15, KLHL5, ICE1, XRN2, UNG, ITGA3, KNOP1, SLAMF7, SMAP2, MRPL16, F10, MRPL34, MBOAT7, TGFBRAP1, NCKIPSD, HNRNPA0, AXL, ENG, SINHCAF, PIGC, ABCA13, C2orf68, ULBP3, WDR33, DIMT1, KIF3A, URB1, KIF22, ALDH1B1, TROAP, MAPK8IP1, MTAP, PROM2, LSM14B, LIMK2, NOP2, NSDHL, KMT2B, CENPB, ARF6, NMB, MIOS, PRPF3, RBM47, TFF2, CFAP251, CC2D1B, EOGT, NCBP2AS2, CBY1, NSUN5, METTL17, MFN1, ERCC3, WBP2, ME1, TCERG1, MCAT, TRAIP, FANCA, ATP6V1C1, C1S, GRTP1, MTG2, SURF6, E2F4, SH3GLB2, UGP2, GBA2, GLT8D1, ATP6V1B2, DUS2, LRP2BP, FBN2, ADO, PRICKLE3, IPO8, CBX7, NEK4, SMC3, NOL11, MATCAP2, NADK, NR2C2AP, RSRP1, RFC5, MRPS26, ARMCX3, CAND1, SNX3, GCNA, PHAX, AIRIM, NPC1, LFNG, DNAJC8, CUL9, DSN1, METTL13, SPPL2B, SH2B1, PKN2, LMNB1, TEX19, ANKZF1, CTCF, UBP1, SUN2, AKIP1, TMBIM6, PLIN2, INTS11, RPP25L, STARD7, GSPT2, ISCA2, SYTL1, ARSA, PIGW, CT45A1, PIGG, UBE2Q2, SCO1, COG1, KIF4A, METTL3, FKBP14, RIMOC1, MMD, DDX51, MCM4, MPHOSPH10, NFATC2IP, GEMIN6, PREP, MET, TCP1, SRRM2, BRD3OS, VPS11, SACM1L, SHROOM1, PUS7, PASD1, DIS3L, TRMT2A, GTPBP8, GLIPR1, CYP26B1, MRM1, POLR1A, PEX3, KLHL24, ENTPD5, SMPDL3B, DNAJC17, NXT1, DNASE2, EXO5, NDOR1, XRCC1, ALKBH2, ARL14EPL, LTBP2, SETX, SEC31A, XIRP1, PSMD12, PPIL2, BUB1B, LRIF1, MAN2A1, CDT1, RNF215, MATR3, FBXL18, AJUBA, CLIP1, DNAJC19, HIBCH, AGK, YTHDF3, KLHL21, CCDC188, TYMS, IKBKG, IMMT, CCNA2, TBL3, MPG, SOCS7, VPS16, ATPAF2, NUDC, PGF, ERICH1, DCBLD1, NADK2, ANAPC2, RNF8, SAP30L, FERMT3, TMEM43, FXR1, NDC80, PELP1, MAGEA8, RNF103-CHMP3, RNASEK, IARS2, ATF6B, DCLRE1B, DNAJB6, CLK2, AKAP1, FXN, CASP8, TGFBR2, NUDCD2, CDK10, RECQL5, MYBBP1A, HSPB8, ODF2, ABHD10, NDUFS2, TAF7, P2RY11, SRSF11, FLYWCH2, NOA1, SCMH1, FAR1, ADORA2B, SMARCE1, SNX16, HECTD1, PPP1R8, MTG1, DDX17, UNKL, SMCHD1, KANSL1, LETM1, SMUG1, MSH2, SLC35F5, PHC1, MAD2L1, SLC25A36, CHM, SLC30A5, YAE1, TRABD, GLI2, CBX4, ALG2, MAFG, FAT1, NEK10, EPHA2, LPCAT4, CCNL2, HSPA1L, NOTCH2, SDC1, DSCC1, FN3KRP, DHX30, C11orf68, GALNT9, ALDH2, SP3, PHKB, SLFN12, MTPAP, HDDC3, SMARCAD1, HSPA1A, TEDC2, WDR36, CRYBA4, NSUN2, PDCD2L, GPNMB, PPP1R9B, ARMCX1, FKBP4, NOG, ZNF436, P4HA2, TMEM177, GNPAT, PHC2, TPR, TSLIG3A, POLR1G, COL1A1, PILRB, RAB7A, RLF, MND1, TIFA, HAUS4, FLCN, NUP42, UNC119B, MUS81, TMEM165, LENG8, TOPBP1, BRD7, SMAD4, CD46, GTSE1, FBXW10, DDX11, SLC38A7, ZBTB43, QRICH1, STX2, PITHD1, HSP90B1, TEPSIN, ENKD1, CIMIP2A, GOLIM4, QTRT1, NR2F6, ATMIN, STX3, POLE2, CDC23, GCLM, PON2, PAX8, STX7, RFC3, PIK3R2, SLBP, PRPF40B, TLCD1, PLEKHA5, RBMX, C19orf12, ZBED4, B3GNT5, JMJD1C, LTV1, H2BC12, POLR1B, SUV39H1, ATP6V1G1, DNAJA1, EHMT1, ELAC2, KIF2C, CAV2, QNG1, LSM8, MTA1, FZD6, RTL6, SIPA1L1, HRH1, EXTL3, PRPF38A, TERF2, EMILIN2, HEATR6, C5orf15, GORASP2, OXLD1, CTSC, RBPMS, ZNF146, DMTF1, FOXD1, CHD4, RXRB, PPP2CB, ATIC, SETD2, XAGE5, RRP36, FHIP1B, PPY, SMC5, AFDN, RBM14, CPT1B, TSEN54, RIN2, MBD4, IL7R, GNPDA1, FANCG, CLK1, TRNT1, TMEM181, TCTN3, AASDHPPT, NFAT5, SSX2IP, GXYLT1, COMMD3, CDK2, TMEM203, CTNNBIP1, SLC37A3, GZF1, APBB3, FUT8, HEATR1, DUT, FUBP1, TYW3, FOXRED1, DNAAF5, MOGS, NEFM, PLEC, TLNRD1, MGAT5, MIB1, GTF3C1, LY6K, TCEAL7, RIF1, PSIP1, ISOC1, NDUFV2, HAPLN3, NEURL4, HPF1, TELO2, LSM6, ARHGEF19, SS18, LCAT, CHAMP1, METAP1, SPANXB1, RFPL2, UBXN2B, HERC4, WDR73, IFNGR2, SARM1, C18orf21, COX11, RRAD, TXNDC15, CLSTN3, PARVG, NBPF1, AFF3, NAF1, GTPBP3, SNX1, TRIM35, CCT4, FTCD, LSM2, YDJC, WDR3, RNMT, ZNF404, PRPF8, ZFPM2, MCOLN1, MYO19, PPFIBP1, TMEM231, INPP4A, CAMKK2, CILP, ADAP1, ZBED5, ALDH18A1, PARP1, MFSD1, MAP4, TJP3, EDC4, TAOK2, PCNA, TRIP10, GPHRA, SNUPN, SLC25A27, NFS1, PLSCR1, PDSS1, UBTD2, ANKRD13D, GCAT, PLAT, SKP2, UBL4A, PPCS, GTF2I, TRMU, ACTR1B, PGAP2, COA5, PDIA5, UBE2B, MTIF3, PTCD3, PCSK5, HDAC9, N4BP1, PUS1, SCO2, SEMA7A, GMEB1, RRAGC, DAG1, TMEM214, EEF2KMT, BBS1, CYLD, MGAT2, PTPN12, ADPRS, FRYL, ACP2, PPP4R1, HTRA3, GATD1, STIP1, MIS18BP1, MAMDC4, XPO7, ACOT2, SCD, C1QTNF1, SSH3, PTPN18, ATL2, ANKRD52, NOP16, KDM1A, BOLA1, ADGRA3, MCM5, SPOCK1, ZUP1, FTL, RIOK1, MTHFD1, B9D1, ZNF532, MEPCE, TENT4B, NCF2, ACHE, CRYM, TPP1, NEMF, PDGFC, USP3, CLPB, MMP25, INAFM2, HYAL2, CKAP5, CA2, PIGBOS1, CACNB1, MUC12, UBE2T, RELA, NSMCE2, MID1IP1, ABCD3, RRM2, PCGF1, DEMA1, PSD3, MGLL, TASOR2, RABEPK, SIRAL2, CLPX, NAT14, ATL3, NTM, SLC71A2, ADAM19, TOP2A, NBN, MCMBP, ACADVL, TBC1D2B, WASHC2C, DDHD2, ZNF83, COQ9, RFWD3, CUL7, EXOSC9, TRIT1, ESYT2, MCM2, APEX2, UBR4, CDK5RAP1, POMGNT2, SQSTM1, ACADM, CDK5R1, ATP6V0D1, CD300C, TFDP1, SPATA20, CEP164, ITPRIPL2, ZMYND19, SUGP2, OTUD6B, EMC1, EIF4G3, ASH2L, MRPL49, MED24, CD300LB, ABCF3, RAC2, MORN4, PLEKHM1, OXA1L, TRMT5, MRPL46, PBK, TSC2, AGRN, OSGEP, GEMIN2, UBE2D3, LRRC47, DOK3, CDK9, RPUSD1, KCNIP3, RRAGA, GTF2H2, AMIGO2, ZNF22, PDCD11, DNMBP, ULBP2, TMEM243, PLEKHA1, USP47, CPSF1, RNF34, ERLIN1, USP54, ATP6V0E1, ZNF112, PFAS, PTGES3, CHORDC1, TM2D3, AFP, TUBB3, TMX1, MPST, ATG16L2, SMAD5, GTF3C3, CETN3, H1-10, LANCL1, CIAO1, CD58, PLEKHB2, CIRBP, MLX, TTC31, ELOA, MYO1C, BCL2L1, SMC2, LIN52, GABARAPL1, TUBB2A, ST13, SPART, PSMD5, PRPF39, MCCC2, KIF18B, NPPC, BAIAP2, CCL26, SNAI1, PPP1R21, ROCK1, DDX42, RCCD1, ARHGAP1, MRE11, NUP160, CCNB2, UBB, CREBRF, PRRC1, TSPAN3, TMEM97, NXF1, SLC26A11, IRF2BPL, MAK16, DNTTIP2, SMARCC2, TSPAN14, NRBP2, CHCHD4, NUP85, CNOT3, NBPF3, NDUFAF4, CT45A3, UBLCP1, PRPS2, TNRC6A, BCS1L, FSAF1, FMNL1, THADA, POLM, B4GALT7, ANKRD12, PHF12, BEX4, CTC1, SEMA4C, CDKL3, CIT, PDIA4, GIGYF1, UMPS, DBNDD2, CHAF1A, FNIP1, ELP1, ADPGK, EML3, C22orf39, MRPL18, MCM10, SMCR8, GGA3, ABCC9, RWDD2B, CT45A5, DCAF8, LTA4H, SLC25A40, SLC35C1, DPH7, PKMYT1, KCNN4, ZDHHC7, AP5Z1, LZTR1, FBXW10B, CRIM1, TNKS2, MLLT11, HSD17B7, COMTD1, FBXO22, SCRN3, SLC13A3, CAPRIN2, CSRP3, THAP12, CTDSP1, SFXN1, NTN4, FAM193B, HERPUD2, ZNF280D, MED14, GGT7, HSPE1, AP3M2, F8A1, SLC25A24, KDM4C, TMEM35B, TBC1D16, GADD45B, TRIM8, GTF2H4, PRMT6, ARHGAP29, FAM117A, GEM, POFUT1, SSBP4, SCAND1, TKFC, HENMT1, ZMIZ2, NCK1, NLN, ZNF691, FBXL6, DHX57, TOR1A, USP30, PPIL3, PLXDC1, GBE1, RNF103, PSMG3, SELENOK, ANKRD40, HSPB1, HMGN4, PLAU, PRKAA1, SYNCRIP, SNAP23, SAT1, TTI1, ORC2, RADIL, CPEB1, CCIN, TARS2, TTF2, AFF1, PCNX3, RCOR3, NTNG2, CHRNA2, RBL2, NDST2, PKNOX1, WDR89, INTS14, TMEM115, FNTB, STRADA, SETD6, MTCL1, C14orf93, CLSPN, ADM, SLC29A1, MYO5B, SAMD14, CCDC121, POC5, CDC16, SELENON, TTK, GLUL, CLSTN1, SMIM12, XAB2, NFIB, TONSL, EXTL2, PLEKHG4, DCAF16, RIN1, AMD1, HSPA1B, RRM1, CIBAR1, ZNF639, NXT2, FASTKD4, TAF1B, TP53I13, MTHFSD, BMP7, CPOX, MTFP1, PDF, MON2, EXO1, EXOG, LIG1, MAN2A2, RAB12, MROH6, POLR1C, GIT1, MARVELD1, CAMK2G, CABIN1, MYEF2, COL6A1, GALNT7, PAQR3, CSRP2, PPP2R3C, TAB1, SLC2A3, SOWAHC, HSPD1, IER5L, H1-0, TMPO, MEGF6, LRRC8E, FAM24B, SOX12, ITFG1, YEATS2, RPP38, POLR2H, HNRNPUL2, AURKB, GEMIN5, EXOSC10, SPDL1, NSMCE4A, TSKU, GNL3, CLDN12, MASTL, ZNF692, RANBP2, ARHGEF1, HSPA4, WDR75, VARS2, PTRH2, CHML, LOXL2, ACYP2, HSDL1, PPID, RMND5B, MCM6, NDN, L3MBTL2, MYEOV, MRAS, ILKAP, TUT4, ZNF562, PIAS3, HERC2, ATPSCKMT, DNAAF2, DDX46, MRPL17, NUDCD3, ABL2, CWF19L2, NAPRT, DCP1B, SPECC1L, GOLGA6L4, PAK1IP1, ARHGAP11A, TXNIP, TM9SF1, RYK, GMPS, DNMT1, HDAC7, NOP14, NBAS, KCTD3, FBXL14, SPG7, METTL1, PHF14, NCAPD3, ATF7IP2, KATNBL1, FADD, C1orf35, DHRS11, FAM220A, DDX55, INTS3, PPP1R35, GLA, SMAD3, PLEK2, DBP, NIPSNAP2, TTLL4, ANAPC7, ANTXR1, TRMT10B, NIP7, PRKDC, PEX2, SLC7A6, VPS28, PTPN23, ENTR1, LRP8, RNF20, ITLN1, ALCAM, ANGEL2, CSTF1, TMED4, POLD3, KCNQ2, FANCE, TRMO, NISCH, MALSU1, TUBGCP3, MAPK8IP3, C11orf96, QTRT2, ZNF239, MLC1, MFSD11, MTLN, RRAS2, CD2AP, DPY19L1, MCM3, SMC1A, NDUFV3, ALAS1, TAF5L, TMED7, RFPL4A, CFAP20, KLHDC2, USP1, IPO7, CHST10, NADSYN1, BAG3, SRCAP, MMS19, KIF11, SPIDR, RIT1, PEA15, GMPPB, LTBP4, CLN8, GTF2H1, NUP133, ZNF592, MSTO1, RASD1, SMURF2, FBXO9, ARC, UBA5, OTUD4, ZNF32, CEP78, GOLPH3, PXDN, ZNF554, USP24, TIA1, PIF1, TMEM250, PGGHG, CHST12, GLI4, DBF4, RBFA, TGOLN2, NCOA5, PPCDC, NUDT9, UBIAD1, DDX19A, EXOSC2, MSH6, HSPH1, CCL24, LIG3, SS18L2, BLCAP, SPRYD3, ARID1B, CRKL, NMI, HIKESHI, MCM7, DONSON, KLHL42, E4F1, GGA1, RHOT2, FJX1, DNAJB4, NPDC1, ZNF286A, PANX1, GFOD2, DUSP7, ARHGAP39, DNAH14, TMEM106B, SLC35B2, REV1, CHKA, YTHDC1, KAT8, RSAD1, ZNF544, ODF2L, FBXL2, MRPL55, RUSC1, MPI, GINS2, NUDT2, RIOX2, PGM1, TENM2, DHX32, PDZD2, RABL2A, P3H4, RRP1B, NOC3L, DCAF12, SREBF1, ZDHHC5, CUEDC1, RGMB, DYNC2I2, EXOC1, OGFR, MINDY3, POLL, CARNMT1, DARS2, AKR1C3, BTBD3, RAD52, LIAS, RAD50, TRIM4, LIMD1, MAGEF1, INO80B, ASNSD1, CHTF18, DUSP11, ZSWIM8, FAM149A, NKTR, B3GAT3, CSNK1G2, BTNL9, TCHP, LAMA5, RASA1, SRI, CCDC28B, TAF1C, C1orf174, CRABP2, AKTIP, GCNT2, RABL2B, COL12A1, UXS1, POGK, DGKI, CKLF, SNAPC2, TAMALIN, MAPK14, CRYZL1, TTC12, EIF5, C1orf216, RNF185, GTSF1L, NCAPG, BMI1, CD48, USP25, TFB2M, YARS2, CRISPLD2, INPP5K, EEF1AKMT2, TK2, APPL1, NUP35, QSOX2, SLC16A8, UHRF1, NIF3L1, RABL3, FANCL, NUP98, KIAA0319L, DROSHA, PLXNA1, AKT1S1, MBIP, LAMA1, RHOG, UAP1L1, ARHGEF17, HERC1, VAMP8, CMTR1, CACFD1, PPAN, ZSCAN5A, DIPK1A, PURA, GEMIN7, CDC20, GLG1, SP140, TENT4A, NEU1, FBXW2, STAMBPL1, COX15, PYGL, CKAP2L, ERCC6L2, GRAMD1A, NUF2, CMTR2, HNRNPDL, ATP6V1H, SORBS2, HSP90AB1, DDX56, EFCAB14, CEP83, MLLT6, CRYAB, TFB1M, ZNHIT6, CDK5RAP3, DCUN1D4, RASSF7, IKBKB, ADD1, KRI1, FIGNL1, KIAA1217, ADAR, ZFAND2A, STAT1, PTAFR, ADAT1, SYDE1, GID8, IKBIP, SRSF8, TIMM9, ENTPD4, MCAM, ORC5, GORASP1, XPNPEP1, SYVN1, CREBZF, GFPT2, BBX, PIGS, TYW2, KLHL38, NLRP1, MELK, HSPB2, PAXBP1, ATM, WDR11, HSP90AA1, CPEB4, TIPIN, MED20, PRP4K, SMARCD3, MED22, DGCR8, CSNK1E, NT5C, EDEM2, AFG3L2, NEDD1, CHKB, RIMKLB, POLE, LYST, AHCTF1, POLR1E, NUP93, PHLDB2, TRIM47
Column: 41467_2024_52538_MOESM4_ESM.xlsx-Significant_genes_Dim_vs_Ars-gene_name

Genes (822): ZNG1F, MLANA, SLC7A11, DCAF4, TNFSF8, ZNF283, IRF7, CT45A10, RDH13, EMX1, LRRC37A, CT45A5, APOL6, PRRX1, SRPRB, TRIM25, TAS2R4, MRTO4, ABCC9, NAPRT, ABTB2, INHBE, ZNF343, OSGIN1, FGF21, BDH1, SPATC1, SMOX, ZNF770, ANKRD61, TXNRD1, TRPM6, FAM241A, ZNF774, ZSCAN23, TMEM42, CCDC66, NHLRC1, ADK, GP1BA, PDK1, SPNS3, FGF7, FCRLA, CCDC86, FBXL22, RHEBL1, POTEH, TFAP2E, NAT10, GABBR2, CHD5, PPAN-P2RY11, TLCD1, SACK1A, RABEPK, RAB39B, PTPN7, IL20RB, HIC1, ADM2, WIPF3, LETM2, NOL8, VARS1, SH3BP2, GTPBP2, GTF2H2, GALNT18, USP36, SMIM11, SRPK3, ALKBH2, EBF3, HRNR, DHODH, TUBE1, CDH4, NUTM2B, CRACR2A, ZNF717, TRIM74, COL27A1, GUCA1B, BMAL1, GOLGA8A, STEAP4, ARHGAP9, FARSA, METTL2B, TSR1, FUT1, HTRA4, C1orf162, RASL11B, LONP1, HSPA9, ZFP69B, IARS1, DHX33, SPRN, SHANK2, SOX11, TFAP4, XBP1, AKR1C4, URB1, SLC3A2, PAK1IP1, XPO5, ZKSCAN4, TSLP, OGT, STC2, FAM24B, TMEM200C, BEGAIN, NR2C2AP, CSTA, RNF125, FER1L5, RFTN1, WDR3, BEST1, TNC, NFX1, SPDYE2B, FERMT1, WDR25, RRP1, GK, KIAA2012, TYW5, GATM, VLDLR, NLRC4, ARL14EPL, GPR75, CKMT2, UPP1, NOP16, AUNIP, ALK, DDX10, MCF2L2, CLDN5, NEURL2, EPRS1, FOXD4L5, NALF1, TIMM9, DDR2, GFOD1, KCNIP4, LIAS, EID3, CEBPG, SPATA6L, HOXA11, METAP1D, GRB10, EBNA1BP2, TIMM44, NARS1, PTPN22, GPX2, TRIB3, KCTD12, ZNF566, ALDH1A2, PPAN, CDC42EP1, NLRP10, SFXN4, DRC9, RGL4, AGAP9, CLMP, CFAP74, SPDYA, TMPRSS9, MSR1, MEIOSIN, C22orf42, HAVCR2, SPX, GPR83, ATAD3C, GYS2, NOL6, ZNF501, SLC16A4, IL18R1, FOXO3B, FOXD4, COX19, PLAC8L1, SLC1A5, WDR4, TNR, MTCL3, ALDH1L2, PXK, ESR1, SLC7A5, TAS2R5, MEIOC, NECAB2, TSC22D3, TBC1D30, CEP83, CARS1, NUPR1, SACK1B, SV2B, LRRC69, NHS, RFXAP, DNAH11, SERPINA10, MRPS25, BATF3, ZNF778, BEST3, SLCO5A1, CTPS1, MPV17L, TNFRSF10B, MYO5C, SLC25A19, PHKA1, TASOR2, GNG13, COG5, SRXN1, TUBA3D, PNO1, CTH, TAL1, RASL10A, LAMC2, HK2, SCG5, CERS1, FABP3, SH2D6, NFKBIB, RIMKLA, EPPIN, LCA5L, TMEM40, CTXND1, KCNG1, TM6SF1, TRAF2, TYRP1, CT45A3, SLC9A1, EIF4EBP1, ADCY8, SYTL1, ADGRF4, NSUN6, ZNF485, RRP12, SPNS2, SLC1A4, TBC1D3D, WNK4, TPH1, RFC1, LTB4R2, DDX21, CYP1A1, AKNA, MATN1, SLC25A38, AARS1, FAM216A, GRAMD1B, SPDYE16, PDE10A, CRACR2B, CT83, PHKG1, ACSM2B, AFG1L, BOP1, MGAT4C, OSCAR, IL9R, TSSK3, ADGRG2, EMG1, ZNF398, FKBP9, TBX19, ZNF789, DKC1, METTL1, ZNF202, CTRL, MLPH, HSPA6, ABO, FAM86B1, EFCAB3, ITPR1, ZNF583, MDN1, ZPR1, ADAMTS9, RRS1, CD8A, ZFAND1, FBXO31, NOP2, FLRT1, MARCHF4, PRICKLE3, PRAP1, ARHGEF2, LARS1, ZNF682, CNKSR1, WT1, ARRDC4, SYTL3, ALPL, NIFK, GNG3, SPDYE5, SYNE3, RDH12, NFIL3, EPHB1, CBS, NUGGC, YY2, PAM16, TAP2, EIF2B3, INSC, NPIPB3, SLC23A3, ATP2B2, JPH1, LTO1, CFAP97, LRRC75B, UAP1, MORN4, PIEZO1, FMNL1, POLR3E, PCK2, LIPC, ZNF512B, ENKUR, ARHGAP20, MON1A, SYP, SLC19A1, XKR8, EIF4EBP3, NR0B1, TMEM182, LYAR, IRF8, GBP5, IL6R, ERVMER34-1, GDAP1L1, CES5A, ZHX2, LYG1, DUS4L, LIPG, GCAT, MIX23, ZNF154, PLA2G4C, ZNF674, GABRG1, FRMD3, PNPLA1, ATP8B1, PLXNA2, FOXD4L1, ALOXE3, IZUMO1, AADAC, WNT10B, PLA2G4B, B3GALT5, PLIN2, POLR3G, BMP2, FIBIN, SLCO4A1, NAIP, COBLL1, SLC16A1, POLR1G, BLTP3A, ADAT2, P2RX5, LHFPL5, N4BP2L1, TRMT13, ZNF391, FGF22, TAF4B, DDI2, HOXC8, NUTM2A, HHIPL2, ULK4, ZNF284, MYH13, WDR35, NPM3, PRMT3, ZNF296, TSEN2, ADGB, OTUD4, PRSS53, AP3M2, ZNF598, ZC3H8, UCN, DUX4, ZNF460, PUM3, PDCD11, PPM1E, VEGFA, SPN, TAF1A, BCAT1, SLC15A2, MIA2, OXNAD1, ALOX12B, HMX3, GCNA, SPDYE1, SLC7A1, NLE1, INTS7, XRCC2, MTIF2, ALOX12, EEF1E1, ZNF431, DHX37, SMKR1, CALCB, TMEM266, DEPDC4, ZNF77, NHSL1, TSPAN19, PRELID3A, PDCD2L, TBX15, SH3RF3, PROSER1, NPIPB4, MSANTD1, NOS1, CD74, MEGF11, MKX, DDX31, ADPRH, KLHDC4, RSKR, PAX9, KLHDC7B, SYBU, BTG4, SLC47A1, ACSM2A, IL12A, AKR7L, OGFRL1, CYP2R1, EDNRA, SLC9C1, FOXP3, TMEM79, CARD18, NPIPA7, NBPF4, PKD1, GOT1, XPOT, SERHL2, MXD1, POLR1B, KCNQ3, SLC6A9, ZNF783, SGPP2, GPATCH4, ZBTB8B, ADAMTS17, CXCR6, PUS1, POLR3C, RRP15, TSSK6, RRP9, NOC3L, HKDC1, TMEM220, SNAPC1, FAM167A, TRNT1, NPIPA1, KCTD16, PLEKHF1, OSBPL6, ABCA10, FAM107B, PFN4, NOX5, DESI1, AIMP2, ZNF749, INPP5B, DGKI, PRTG, TPTE, SLC39A14, ERFE, PSMG1, SLC13A4, F12, TTLL11, MTHFD2, INPP1, ZNF550, ZCCHC8, SPATA25, DNAJA3, IFRD1, MSANTD3-TMEFF1, TMEM268, SLC43A3, PLAC9, GOLGA8H, FCRLB, ANKRD18A, ERVH48-1, C10orf143, ANKRD11, SLC22A25, TBC1D3B, IQCH, PSAT1, PAPPA2, C19orf44, POPDC2, MUC5AC, PYCR1, ANKMY1, KCNMA1, EEF2KMT, BCL2, NPIPB6, PTPRH, HRK, DDIT4, PTCD2, EIF3C, HSD17B2, TM4SF19, UNC5C, XK, TRMT61A, TAFA5, SAMD3, HOMER2, ANKRD31, GPR179, KIF1A, POTEI, MSS51, SLC22A15, SRM, SH3TC1, ARMC3, AIRIM, WDR43, ECM2, POLR2J2, RFESD, ACSM4, SLC10A5, MICAL2, KCNQ5, CRYGS, URB2, TCEA1, GAREM2, IL1A, MMP3, CDHR5, POTEF, PLK5, CDX2, CCDC174, FGF2, CPNE4, LEF1, SLC1A6, ZNF177, KATNAL2, ERICH2, QTRT2, DRD5, SLC6A15, NRL, QTRT1, ADAP1, PEX5L, UTP4, EXOSC8, GLRX2, AP1AR, WDR74, CHCHD4, PRKCE, ABCG2, NAAA, PPIL6, SPDYE6, ESRP1, IMP4, SUN3, C3orf80, BEND3, IGSF6, ZNF568, ACOT4, CCNB1IP1, TNN, SLC7A2, TMEM154, PNPT1, TTC27, ROBO4, PFDN2, FBXL13, RASIP1, PSPH, MRM1, PIWIL4, C4BPB, DAW1, CYP11A1, GPT2, TRMT1, TRMT10B, OLIG2, SESN2, KLHL31, ZNF587B, EFCAB10, SMAGP, SAA1, CEACAM19, NUP62CL, NUTM2G, QRFP, ACTN2, P2RY11, C6orf163, ANK2, EFCAB5, NTNG1, ZNF239, IQCB1, DNAH5, EXOSC5, MKKS, SOHLH2, RADX, RIOX2, CD68, FARSB, POTEE, NPIPA5, PFAS, ATP1A2, HACD4, EYS, TBC1D3I, CARD14, SPIN3, TAC1, FAM110B, CHAC1, BMPR1B, MTMR7, ZCCHC7, RYR3, PWP2, NLRP12, DPP6, RPL22L1, DOCK10, GFPT1, RAB6D, CCND2, SPTBN2, MARS2, DCLK3, RGR, MOCOS, GALNT14, NNAT, DGAT2, ASNS, SHMT2, MCIDAS, GTF2H2C, SPATA31C2, TMEM106A, YARS1, BEX2, PUS7, NGF, ZNF582, SLC38A1, MYCT1, OTOGL, NOP14, EPG5, FIGNL1, SLFN5, PHACTR1, KRT33B, PLTP, SYN3, HOXD4, CHRNA9, ICA1L, MTHFD1L, SLC9B2, NDUFAF2, UCHL3, ISL2, CAPN15, GPR27, GPAT3, MYH1, SYNE1, CSKMT, PLEKHS1, FLACC1, IPO4, ZNF419, RP9, IGSF9B, CDKL1, KIF21B, CEBPB, SLC16A6, SETD4, DRD4, ROS1, IL15RA, NCR3LG1, ANKRD20A1, ARFGEF3, HRG, PPARGC1B, VIP, UNC5B, DCAF17, NBPF6, RPF2, FAM186B, JDP2, FBXW10B, PABPC1L, TECRL, HYDIN, BCO2, ECE2, MYBBP1A, DND1, UTS2B, FBLL1, LAMP3, LRRC8D, GCLM, SLC6A14, NMRAL1, WBP2NL, MID1IP1, ZNF30, TSSK4, WARS1, G0S2, TARS1, ANGPT4, RPE65, PEDS1-UBE2V1, ETV5, ZNF169, NPIPB9, DLGAP1, PHGDH, CA3, PALB2, MARVELD2, DPH2
Column: 41467_2024_52538_MOESM5_ESM.xlsx-Genes_within_each_Class-Class_1_Genes

Genes (166): CEMIP, JAK3, CPLX1, RASGEF1C, KITLG, POU2F2, SPHK1, GOLT1A, PLGLB2, NCF4, MT2A, LRFN5, NRIP1, TMEM213, C6orf132, PAX8, EGFR, GRIK1, SLC30A2, ZNF48, SPOCD1, TRAF3, MAGEB17, EREG, TRPV3, TIE1, SCARF1, RAB40A, BCL2A1, NHSL2, BIRC3, NFKB2, KCNK5, TMEM265, UFSP1, SULT1C2, DYRK1B, NRG1, AREG, IGFN1, IKBKE, FGF5, MMP9, ICOSLG, ATP8B4, PTX3, CRHR2, ARID3B, PDE4DIP, IL4I1, TRIM47, GBP3, TMED6, VCAM1, CGB7, EDARADD, ASCL5, SLC16A9, SYNJ2, UNC13A, GCSAM, KBTBD11, MAP6D1, CORO2B, RAPH1, PAQR5, CLDN1, FLNC, BHLHA15, TGM2, GALNT9, MATN4, TAFA3, NTRK1, ANTXR2, RASD2, PTGFR, ADGRF5, MASP2, IL32, TNFRSF9, ITGB2, KDM7A, SH3RF2, NFKB1, NEURL3, ZNF425, TP53TG5, C7orf57, ANKRD13A, TIAM1, PINLYP, GFRA1, ADAMTS16, SH2B3, MYZAP, RND1, IL2RG, MIOX, ZNF697, MT1E, RELB, PIK3CD, CHST3, SOCS2, PPP4R4, IRAK2, SLC41A2, VGLL3, IL27RA, ABCB1, TFEB, CFP, CACNB1, CYP4F11, IL4R, TRAF1, IL21R, PNMA5, CUZD1, C3orf52, N4BP3, CREB5, SLFNL1, SHB, SLC6A17, SEMA7A, SOX7, SLC35G2, NR3C1, FHL2, TMEM163, IL23A, TRIM36, CD82, MUC2, ITGAM, NAV3, NIM1K, LONRF2, CACNA1C, DSP, WWC1, TGIF2, PDLIM5, ZNF853, PPARD, STX11, TIMM23B, HOMER1, KRT34, MT1G, TNFRSF21, HLF, TBR1, SH2D2A, UNC13C, SVEP1, ATP2C2, RCSD1, EFCAB8, PGBD5, LCP1, ASPNAT, ACTR3B, MMP10
Column: 41467_2024_52538_MOESM5_ESM.xlsx-Genes_within_each_Class-Class_2_Genes

Paper: PMC11436933 (part 1 of 2)
